Paper: PMC3797807
Source: Rummagene, which extracts columns of genes from supplementary tables. Genes are given as human symbols even where the study used another organism, and not in the table's order.

Column: pone.0077484.s002.doc-0-gene
Caption: Summary of primer sequences used for the design of luciferase reporter construction. (DOC)  Click here for additional data file
Genes (15): PPIG HSPD1 TXN HNRNPK ARRB1 HSPA9 ESD CCT2 GCLM PSMD10 TPT1 PSME3 ANXA5 PRDX3 HINT1

Column: pone.0077484.s003.docx-0-Unnamed_0
Caption: Functional annotation of proteins differentially expressed after miR-525-3p inhibition and irradiation by GO term analysis and by Ingenuity Pathway Analysis (IPA); IPA network A (direct and indirect targets) : “Cell Death and Survival, Free Radical Scavenging, Cancer; IPA network B (direct targets): Cell Death and Survival, Organismal Injury and Abnormalities, Respiratory Disease .(DOCX)  Click here for additional data file
Genes (11): HSPD1 HINT1 TPT1 PPIG ESD GCLM CCT2 PSMD10 PRDX3 TXN PSME2
